Paper: PMC11503191
Source: Rummagene, which extracts columns of genes from supplementary tables. Genes are given as human symbols even where the study used another organism, and not in the table's order.

Column: ard-83-11-s001.pdf-4-Marker
Genes (9): ADAM10, ADAM17, CD19, CD27, CD38, CD86, CR2, TNFRSF13B, TNFRSF13C
